Gene lists read by software from the paper's tables and supplementary files (Rummagene). Names were converted to human gene symbols, whatever the organism studied; row order is not kept.

Genes (28): GNA11, CHERP, PALLD, EXOSC1, SDF2L1, TBC1D23, BCCIP, LYRM7, GGPS1, DGAT1, MOCS3, THOC7, INPP1, SRP9, NT5DC1, VPS37A, ACY1, CASP7, DYNLT3, MRPS6, FHL2, NFKB2, TASOR, MTMR9, ATP5MF, MGST1, ANKRD28, NELFB
Column: ACEL-25-e70863-s009.xlsx-Table_S3-Gene

Genes (6): DLL4, ACD, ARHGAP4, NOL12, NECTIN1, KEAP1
Column: ACEL-25-e70863-s009.xlsx-Table_S4-Gene

Paper: PMC13813029
